Source: Rummagene, which extracts columns of genes from supplementary tables. Genes are given as human symbols even where the study used another organism, and not in the table's order.

Genes (87): CDC42, PTK2B, PRKCB, MAPK11, PRKCA, AKT1, SELP, GNAS, SHC1, TEC, LCP2, VAV3, PEAR1, PRKCE, PIK3CB, IRS1, ARHGEF1, RHOA, MAP2K6, PLA2G4A, PLCG2, TUBB1, LAT, MAP2K3, PLA2G2A, PTK2, CSK, MADD, PTPN11, GNA11, GNAZ, VIPR1, PTGS1, ITPR1, P2RX1, JAK2, CALM1, PTPN6, LYN, ITGB3, GNA12, FYN, SYK, LDLR, P2RY1, MYLK, GRAP2, MAPK1, MAPK14, PRKCG, LCK, FCER1G, TBXAS1, GNAI2, FYB1, GRB2, ILK, RAC1, VAV1, PRKCD, BTK, GNAQ, MAP2K2, THBS1, PIK3CG, TLN1, BCL2, MPL, MAP2K5, ITGA2B, CALR, TBXA2R, MAP2K4, BAD, AKT2, PIKFYVE, PRKCH, PRKCQ, P2RY12, MAP2K1, GNAI3, INSR, PLSCR1, PTGS2, RAF1, PLCB1, GNA13
Column: pone.0175957.s012.xls-Table_A-Unnamed_0
Caption: and are consistent with the previous study [17], and Tables A and B in **S1 File**  Additional supporting data.(XLS)  Click here for additional data file

Genes (16): MYLK, TEC, PRKACB, FYN, CDC42, PIK3CB, PFKL, FCER1G, PEAR1, MAP2K4, CD36, GP6, AKT2, GNAI2, GAS6, PTK2B
Column: pone.0175957.s002.docx-0-Unnamed_1
Caption: using the forward stepwise method. Tables 4 and 5, and Tables in S1 and **S2**  Consensus identification of the most significant SNPs associated with PC platelet response.(DOCX)  Click here for additional data file

Genes (18): LAT, GP6, PLCB1, CD36, PTK2B, TBX6, PIK3CG, FCER1G, ILK, PRKACB, CDC42, GAS6, ITGA2, MAP2K4, RAF1, ITPR1, PEAR1, VAV1
Column: pone.0175957.s001.docx-0-Unnamed_1
Caption: and are consistent with the previous study [17], and Tables A and B in **S1**  Consensus identification of the most significant SNPs associated with FC platelet response.(DOCX)  Click here for additional data file

Paper: PMC5404774
